Gene lists read by software from the paper's tables and supplementary files (Rummagene). Names were converted to human gene symbols, whatever the organism studied; row order is not kept.

Genes (18): IFNA14, IFNA21, IFNA6, IFNB1, IFNK, IFNW1, IFNA17, IFNG, IFNA7, IFNA1, IFNA2, IFNA8, IFNA4, IFNA10, IFNE, IFNA16, IFNA13, IFNA5
Column: 41467_2024_52946_MOESM8_ESM.xlsx-Sheet1-Supplementary_Data_5_FPKM_value_of_each_IFN_in_each_skin_sample_from_the_published_rosacea_bulk_RNA-seq_datasets; 41467_2024_52946_MOESM8_ESM.xlsx-Sheet1-Unnamed_1

Genes (1480): RSPO4, PSMB6, ANK2, SPRY1, BGN, ATF3, TENT5B, PSMB5, LAMP1, APOD, MAPK6, ZNF706, RASD1, RGCC, IFI16, CSNK1A1, CTSC, COL5A2, THBS2, MVP, COX6A1, EBPL, SBSN, ARF5, ST6GALNAC6, ANTXR1, SRM, LRP1, AOPEP, DPT, RBP5, TMEM50A, CSF1, CLK1, ANGPTL1, MYLIP, MAN1A1, COL5A1, ADAM15, DMKN, TOMM20, RPL19, TRIB1, COMP, SPINT2, CILP, GRN, TMEM40, CNN3, MRPL52, IER3, SERPINH1, SELENOP, PLD3, LRRFIP1, THY1, DNAJB6, HSP90B1, SH3D19, CXCL12, P4HB, LGALS7B, KLF5, KRT10, RPL23, CTSH, SGK1, PPIF, MT-ND5, PPA1, HSPA8, KLC3, FOSB, CDH1, HTRA3, KCTD12, PLK2, PLTP, CCDC71L, TXNDC5, PSMA4, IL6, IGFBP6, EIF1B, JUN, ARL4D, TRIR, MFGE8, CELF2, CD82, ARPC5L, KRT14, SLC39A14, KRT1, COX7A2L, BICC1, HBEGF, SACK1B, B4GALT1, MEF2A, PTEN, RPLP2, FDFT1, RPL29, SH3BGRL3, MRPL12, KCTD1, ELOVL4, CRISPLD2, CRELD2, SLC44A1, SPON2, PDLIM2, MT-ND4L, TNFAIP3, SLC2A3, IER2, ATP6V1F, RRAD, SYF2, OSTF1, RAB10, CD81, PTPRF, H6PD, CEBPG, HMGCS1, TXNIP, PRSS23, RSRP1, BACE2, ACTB, ANXA11, CCND1, EIF4A1, TWIST1, PLEC, BRD2, HSBP1, PCOLCE2, MT1M, SSNA1, RSL1D1, C19orf33, DIO2, PTMA, SLC38A2, JPT1, CKB, LAD1, TLCD3A, RPS15, MRPL57, ATP5F1A, BCL11B, SOCS3, HSPA5, MT1F, RPS26, GBP2, NREP, TAF7, FHL1, ASPN, NPC2, CD248, SQLE, IL6ST, RAB5IF, PRXL2A, NDUFC1, DBI, C11orf96, CXXC5, CIRBP, ZDHHC3, CD74, TNFRSF6B, SKP1, CYP1B1, PLBD2, MPHOSPH6, CKS2, CYCS, LAMTOR4, FAP, FTH1, ADGRA2, CXCL1, ANPEP, PDZK1IP1, TCF7L2, ID1, ADAMTS5, H2AJ, UBE2L6, LGALS3, CRYBG1, CBR1, LAMB2, C1orf122, TPD52, HSPA1B, COMT, MAP1A, TMEM258, BAD, HNRNPA2B1, IL18, PALMD, RNF144B, SMDT1, SLIT3, MRPL23, PPP1R16A, HLA-DRA, WNK1, HSPA1A, PDGFRB, ZBTB20, DSTN, HDLBP, FBN1, TP63, DUSP2, PTGDS, ITIH5, BTG2, MYDGF, ST13, RPS4X, AKR1C1, PDPN, IFNGR1, RPS16, PROS1, NKD2, CD99, FLNA, HLA-B, FIBIN, RPL6, KRT17, RPL10A, LTBP1, KLF3, PSMD8, ADAM33, COL14A1, GADD45B, EPHX1, RRBP1, DEDD2, HCAR2, AURKAIP1, VPS4B, PDIA6, GFRA1, ARL6IP5, CCNI, NBL1, COX5B, ECM2, DCN, ANGPTL2, NDUFB9, EEF1G, CYGB, AXL, CHI3L2, RPL7A, CNTN1, GPC3, SULT2B1, C3, ATP5ME, DSC1, CAMLG, PRELP, CMTM3, LDLR, RPL22L1, STAT1, DCXR, TUBB3, PDLIM1, NFIA, TUBA1A, OSMR, EIF3H, RDH12, RAB13, TACC1, GSDMD, CPE, COL1A1, ADRA2A, LTB4R, TSPO, RPN1, LPAR1, C2, SPRR1B, RCAN2, NRARP, C1QBP, EHD2, RPL3, ACTN4, AQP3, COL23A1, B2M, RETREG1, FXYD3, TINCR, EMP1, DDAH2, UCHL3, MPP7, NACA, EIF5, RAMP2, ADAMTS1, CSTA, CTNND1, TMEM141, TOLLIP, RPL15, TRIM29, MGLL, PTCH1, SERINC1, ANO1, ATP5IF1, BAZ1A, CRYAB, PODN, RPS27A, KLK8, IGF1, SLC25A5, EIF6, TMED9, UBL3, COXFA4, CALM3, COL6A6, NT5E, FKBP9, EGR3, COMTD1, LEPROT, NDUFS7, SOD2, SELENOW, RPS6, APRT, ATP1B3, SYNE1, NFIB, SCARA3, RPL23A, IGFBP2, SERBP1, THBS1, HIF1A, PI16, ANP32B, RPL27A, ALDH3A1, NICOL1, LMNA, MRGPRF, SHISA5, TCF4, RUNX1, MRPS34, ENSA, CNTFR, MARVELD1, AMOTL2, VCAM1, VGLL3, TMEM154, DHCR24, SYTL1, EMP2, ZNF385A, CXCL3, SOX4, DSP, C12orf57, TMEM45A, TPPP3, CAPZB, RTL8C, PPDPF, PCOLCE, RPS9, DAB2, NSG1, HSP90AA1, RPL27, TAPBP, SERF2, RPL9, COPS9, FXYD1, NAMPT, WTAP, HNRNPH3, CCL27, DUSP23, TNIP1, PHPT1, CLIP1, PTGES, ADM, RBM8A, H2AX, MT-ATP6, LYPD3, NDFIP2, IRF8, ATP6V0E1, STARD10, BHLHE40, PHLDA2, REV3L, TXNDC17, DSG3, ATP5MK, ENHO, NUCB1, AKR1C3, CTSK, PPP1R14C, VDAC2, RPL12, PTGIS, HLA-E, CRIP1, HSPB1, EMILIN1, CITED2, SNRPE, HLA-C, PALM2AKAP2, RPL4, DIO3, SQSTM1, TNXB, PLP2, SPTSSA, STMN1, HMGB1, MT1A, PMP22, YBX3, ARL2, RPN2, RAB3D, MAPK13, SVIL, CAV1, SPINK5, HMGA1, IMPA2, ID2, TRMT10C, ZNF750, AKR1A1, FGFR3, SH3BGRL, RPL32, CDON, PTGS1, RPS21, EPHX3, OVOL1, TMEM123, AOX1, NMU, PAWR, HERPUD1, MOCS2, ADAMTS4, RBM39, IFITM3, COX7C, PGM2L1, ATP6AP2, MYO1D, CHMP1B, MT-CYB, MGP, NDUFA3, DRAP1, PHGDH, IL32, PLPP2, CEBPA, OCIAD2, COL12A1, OS9, RAB25, RPS11, GJB3, PIGT, CTSD, LSM5, UQCR10, CST3, TXN, ETS2, RPS8, TNFAIP6, HSPA2, CSTB, RPS29, BIN1, SERPINB4, GGCT, LOXL1, TAP1, ATP1A1, ARID5B, HSP90AB1, SLIT2, HLA-DPB1, ETHE1, CD9, HAPLN3, SRSF3, ALDH2, MFAP2, PPA2, ITGB1BP1, ACTG1, RPS3, GSTO1, DPEP1, FSTL1, BMERB1, PSMB9, MEIS2, MAL2, RPL41, ARRDC3, LY6D, PPIA, TMEM98, CALD1, EIF3L, RPL30, DPP4, RAB38, DEFB1, KLK11, HSPB2, AP2S1, SCPEP1, DAP, RAB31, C1S, ATP6V1D, DNAJB1, NHP2, HNRNPH1, CENPW, PAM, TYMP, OLFML3, RPL26, SDCBP2, ENG, TMEM205, LGALS3BP, C1orf21, CA2, ATP5F1B, RPS6KB2, COL11A1, RPL5, RAB18, GNG11, PLPP3, PFDN5, TAGLN2, POMP, ZNG1A, CLSTN1, LSAMP, TUBB4B, CCNL1, NEGR1, CISD1, COL4A1, TMEM54, TNFRSF12A, MRPS12, HMCN1, SLC43A3, SUGCT, SPTBN1, S100A14, TRAM1, FKBP10, RPL36AL, H2AZ1, RPL37A, TMEM79, PLXDC1, BMP1, CTSL, PFN1, H4C3, NDUFS5, LIMA1, COL18A1, RPS28, CPQ, CXCL2, COL6A2, PMAIP1, STX11, EXOSC7, COL1A2, TMEM147, GEM, ABI3BP, HMGN1, HINT1, PLIN3, SPATS2L, PTS, ESD, UBXN1, IL20RB, HES1, COL3A1, INHBA, RALBP1, CCDC85B, A1BG, GNAS, MBNL1, SEPTIN11, PTK7, IFI30, RPL37, RCN3, IL11RA, LRRC17, CYB5R3, WEE1, ETF1, FMOD, RAP2B, ZCCHC24, RPL22, GYPC, ARL5A, COX4I1, EVPL, HNRNPA3, FYN, NDEL1, SAT1, ANXA2, EPAS1, DKK3, OSR2, SPPL3, ZNF521, MDK, LTBP4, NFKBIA, PSMB1, FAM114A1, ATP5PD, CTSO, LAMC1, TLE4, FN1, NFKBIZ, NDRG1, PPIC, MXRA5, AGTRAP, LHFPL6, OSBPL8, RPL35, RPLP0, CANX, SPRR2E, MYL9, CEBPD, CLEC2B, CTSA, LAMA4, SYNE2, NDUFA13, RTN3, TMEM176B, BMP4, PPP2CA, CYC1, SERTAD1, SMIM3, F11R, RPS5, PGRMC1, MT-ND2, TMEM119, MFAP5, TRAPPC5, CAPNS1, WNT11, LUC7L3, LUM, CTNNBIP1, SELENOK, MGST3, RPS2, C1R, PNP, NNMT, IFFO2, BRI3, CIB1, RPL7, TNFAIP2, CCPG1, EMC6, DNAJA1, DUSP11, MT1G, HCAR3, APOL3, WNT5A, PSMB8, SOD3, RGS16, PPIB, NUDT8, PHACTR2, WWTR1, MACROH2A1, EIF4A2, CDKN1A, LAP3, PTGES3, PBX1, HLA-A, WARS1, AHNAK, MARCKS, MRC2, HEXB, FBLN1, MMP19, PPP1CA, KTN1, COX6B1, STMN2, CD55, RASSF4, SELENOM, ARPC1B, PDIA3, MSC, STAP2, C1orf198, NFE2L2, UBC, PERP, PTGFR, ADRB2, MFSD2A, RND3, PSAP, RPSA, WIF1, PXMP2, BST2, FBLN5, UBB, ARPC2, IFI27L2, MZT2A, GPX3, IRF1, APOL1, RECK, DUSP1, ARL6IP1, TMSB4X, STC1, MIB2, UQCRFS1, IFI27, EIF3J, CYBRD1, RPS13, RSRC2, MGAT1, BTG1, ZDHHC12, STC2, MMP21, RPL31, SRSF7, ACADVL, MRPS6, RPLP1, GAS6, CALR, SASH1, MPZL2, SON, COL6A1, EPHA2, MT-CO2, CTTN, GLDN, SFRP2, ROMO1, SEC31A, SERPINB2, ACKR4, SPPL2A, AEBP1, CD302, DDX5, TGFBR3, CTSB, CALM1, MPZL1, ATP2A2, GATM, RPS25, CP, BAIAP2, AHNAK2, HM13, FOSL1, COX6C, PRR13, JUNB, S100A4, GNG12, MT-CO1, PDGFRL, F2RL1, RPL8, RPS15A, TUBA1B, UQCRQ, ZFP36, SLC39A7, LAPTM4A, OSTC, LGALSL, CAPG, IDH2, PDCD4, GJA1, RGS2, EID1, EFEMP2, RBPJ, FTL, MRPL14, ZC3H12A, BEX3, EIF4A3, TAGLN, LRRN4CL, LOX, QPCT, PRRX2, CYB5R1, COL4A2, MAP1LC3B, ESYT2, ELN, AMD1, CALML3, KCNK7, TSC22D1, SOWAHC, FXYD5, ZBTB7B, MFAP4, EHF, IRS2, CCDC80, PPP1R14B, ITGB5, LBH, COXFA4L2, S100A16, SS18L2, ESRP1, NFIC, POLR1D, CYB5A, SAV1, RPS12, CKAP4, PAPPA, CD40, RNF213, S100A9, NINJ1, GJB5, PRRG4, S100A10, UQCRC2, CFD, CXCL14, LY6E, GREM1, TMSB10, PRELID1, ATP5PB, NECTIN1, FBLN2, PABPC1, HNMT, TRA2B, FLT3LG, CCDC50, TMEM230, SCEL, HNRNPDL, ITM2C, EIF4B, ICAM1, CASP4, SEC11C, GATA3, IFT25, DYNLL1, MXRA8, SLFN5, CHP2, SERPINF1, LRRC15, ABHD5, EPPK1, CLU, DDT, JAM2, CTSS, CAPNS2, NPM1, FRMD6, SOX15, CSRP2, MYC, ELOVL1, KRT2, APCDD1, UQCRC1, MOXD1, CXADR, BASP1, COL6A5, RAPGEFL1, RPS18, CENPP, PYCARD, ROBO2, XBP1, DSG1, KLK1, TACSTD2, KLF6, IGFBP3, COX7B, LDHA, C6orf132, EBP, ARF6, INSIG1, TIMP3, DSC3, ANXA1, HEXA, NDUFB11, SLC39A8, IFI35, SDK1, ABL2, HOPX, TFPI, DUSP7, BCL10, CHN1, GOLM1, ATP5MC3, EPHB6, RPS27, NKD1, BIRC3, UGCG, MYADM, ABLIM1, TMX4, POLR2L, FGL2, IRF2BPL, HCFC1R1, CCL2, RPL18, CALML5, KDELR2, HAS2, EIF1, RNF19A, STMP1, GSN, SERPING1, RHOV, MT-CO3, TWSG1, RPL18A, KLF2, IGFBP4, ITGBL1, NPTX2, RACK1, ZNF704, SPARC, UBAC1, NDUFS8, IFITM2, CEBPB, PRDX4, CASP14, SPARCL1, SMOC2, EMX2, MMP2, ODC1, EDNRA, APOC1, JUP, CLTB, HRAS, MT2A, RAB34, NOP16, RPL24, GALNT1, CAVIN1, FGF7, SEC61A1, RIOK3, RSPO1, THSD4, UBD, RPS3A, FOSL2, SFN, TNFSF13B, RPL13A, FAU, IGFBP7, RPS17, SLPI, AKAP12, KREMEN1, NFIX, GIPC1, EFNA1, ADIRF, FGFBP1, C12orf75, PSMB7, ZFP36L2, UQCR11, TECR, OLFM2, MT1E, TIMP1, MXRA7, TWIST2, F13A1, EGLN3, KDM6B, SURF4, PRSS3, ANKRD22, HTRA1, DAAM1, IFI6, TNFRSF18, FAM20A, RPL13, CFB, CTSZ, VASN, GGH, SSR4, TCP1, XG, HEBP2, NCKAP5, PIM3, ANXA5, PARK7, CD109, PLAAT4, PXDC1, THBD, SPINT1, ID3, PDIA4, LMO4, SQOR, IRF6, H3-3A, TMEM35B, CFH, RPS7, TUBB2A, ALDH3A2, PPP1R10, RARRES2, CTHRC1, ATP5MF, IGFBP5, CYBA, TMEM176A, RPS10, IRF2BP2, NUCB2, EFEMP1, TUBB, BAG1, LEPR, COL16A1, POSTN, MICOS10, TNC, PLSCR4, GSTK1, HSPG2, SLC5A3, RPL36, TRAPPC6A, PKP3, STEAP1, LGALS1, SLC2A1, TGFBR2, COCH, FABP5, H3-3B, ZBTB16, OMD, ALDH3B2, AVPI1, YAP1, COL6A3, A4GALT, EZR, NOP10, EIF4G2, DPP7, ENO1, BTF3, SHC1, S100A7, NDUFA10, FAM107B, DST, PGAM1, DAPL1, CREB3L2, SH3YL1, PCSK1N, HLA-F, EPN2, PTGS2, GLRX3, EIF3E, KLF13, SSC5D, COX5A, S100A6, IL1RN, S100A13, SDF4, ZEB1, F10, IL34, VCAN, CD47, GRINA, SDCBP, MEF2C, RAMP3, CKMT1B, RSL24D1, PKM, MAMDC2, PMVK, PSME2, GLTP, PLXDC2, NAPRT, MMP23B, LAMA2, RPL28, PLAC9, RPL11, MT-ND4, RABAC1, HSPD1, MCL1, TUBA1C, NFKB1, CCBE1, TPT1, ATP5F1E, COPZ2, CLDN1, EGR1, ATP5MJ, RAB11A, CACYBP, EFNA3, SRSF2, PSAT1, GLI3, KLF9, TMEM134, EEF1D, BBLN, IL1R1, TSPAN4, THOC7, MDH2, TMT1A, IVNS1ABP, CA12, PRRX1, SNAI1, TIMM8B, ENPP2, PREX2, MKNK2, EIF4G1, TSC22D3, HSPE1, KIAA0930, AQP1, SERPINB5, TNFRSF19, KRT16, CIMAP1B, CYP26B1, TENT5A, APOL6, LGALS7, RORA, CCN5, PPP4C, CALU, TUBA4A, CYTH3, KRT5, S100A8, RPL34, SSPN, MGST1, ANKH, AREG, DPYSL3, SEMA3D, DEGS1, CD68, CDK2AP1, MGST2, AHR, HEXIM1, SAMHD1, ACKR3, SDR16C5, COX8A, COLEC12, EMP3, RPS24, RGS3, JUND, ISLR, APOE, NTM, RPL17, PLA2G2A, PPP1R13L, KCNK6, HNRNPA1, MT-ND1, TSTD1, SRSF9, CRB3, SKI, PSME1, PARP14, MPST, APP, FILIP1L, KRTDAP, IFITM1, IRX3, SDC1, PKIG, F12, HLA-DPA1, CD63, CD59, CYP7B1, MASP1, RTCB, STEAP2, IRX2, FAM162A, MAN2B1, ZFP36L1, RPL21, ATOX1, FBXW7, CLCA2, TNFSF10, CCN1, RPL36A, TRIM22, IL15RA, HLA-DRB1, KRT15, HNRNPAB, NAP1L1, CH25H, AXIN2, NECTIN4, GADD45A, STING1, VAMP8, DRC4, SYNGR2, PSMB3, COX7A1, ITPRID2, TPM1, FOS, ATP6V1G1, RPS23, MT-ND3, ABCA8, EIF5A, FST, TIMP2, GADD45G, CERCAM, CLSTN3, RHOB, DENND2C, DCLK1, OGN, SDC4, CD151, FAM20C, CLMP, VIM, PALLD, RCN1, S100A2, THEM5, TIMM13, ANKRD37, GAS1, F2R, DPYSL2, PNRC1, GLUL, LIMCH1, CAPN2, MT1X, TFAP2A, CCL19, MAP1B, ATP5MC1, GAPDH, VAMP5, ASIP, RRAS, NR4A1, GBP1, SGCA, BZW2, CLEC11A, UBE2S, SERPINE2, TFAP2C, ATP5F1C, ISG15, YWHAZ, ATF4, COL15A1, SVEP1, RPL35A, TPM4, GFUS, BTG3, BLOC1S2, RPS14, TMED10, DUSP4, PID1, CD44, NCOA7, SLC3A2, GGT5, TGFBI, PTN, LRP11, PDGFRA, NR4A2, ECM1, SAP18, ISM1, KRTCAP2, RUNX1T1, NME1, TSHZ2, LY6G6C, POU3F1, EIF3K, SLC25A6, PLEKHA1, SNED1, MZT2B, AKR7A2, RALGDS, PSMB10, GUK1, ADH5, ATP5F1D, KRT80, NAGK, RPL38, NME2, SEMA5A, GSTP1, FAM180B, SH3KBP1, PKP1, NDUFA7, CLDN4, CALM2, DKK2, PHLDA1, EEF1B2, S100A11, GSTA4, MAFB, CPXM1, NOP53, RPS19, RPL14, RBP1, VKORC1, GPNMB, FKBP1A, PFKFB3
Column: 41467_2024_52946_MOESM9_ESM.xlsx-FB_markers_named-Supplementary_Data_6_Marker_genes_for_fibroblast_subclusters

Genes (1474): PALMD, CIRBP, PDIA6, ATP1A1, ZDHHC12, MARCKS, ATP1B3, ITGB1BP1, IFITM3, F12, COX5A, TUBB4B, CLTB, SNRPE, NUCB2, CRIP1, RPL22L1, SYF2, RAB31, CSRP2, HLA-DRB1, IFNGR1, DDAH2, CD248, ZNF706, ZBTB16, NDEL1, YBX3, RETREG1, IRF2BPL, SAMHD1, CCDC80, GADD45G, EVPL, PKP1, IVNS1ABP, RAB3D, RPL10A, PMVK, PSMB3, UQCRC1, PHPT1, HNRNPA3, RBPJ, RPL29, SEC31A, CD63, TRAPPC5, HM13, HSPG2, SKP1, RSRC2, CYP1B1, BGN, CYGB, GSDMD, MGST3, MMP23B, LYPD3, S100A9, PRRX1, INHBA, MYLIP, ATP2A2, SVEP1, TMEM258, SELENOK, PLP2, ZNG1A, CALM2, BZW2, MIB2, SRSF2, SH3BGRL3, DUSP2, RPL7A, NOP53, SEC11C, PTGES3, RSPO4, ST13, KRT17, ARF6, CXCL2, GJB3, ISLR, ABL2, UBE2S, DSG1, CFD, HSPB2, SHISA5, FOSB, DSC3, COL1A2, LGALS7, RAB34, ETHE1, RPS29, IGFBP5, PRRX2, ICAM1, CAPNS2, MRPL57, NDUFS7, MT-ND5, OMD, SSPN, CELF2, TLE4, ABI3BP, DENND2C, DUSP4, MDK, EIF4G2, DSP, CLCA2, BRD2, NBL1, KLF3, FBXW7, SYNGR2, KLK11, RASSF4, PHACTR2, EIF1, LOXL1, XBP1, SERPING1, GSTA4, SERPINE2, LIMCH1, RPN1, KLF5, KDELR2, NHP2, CYP26B1, ATP6AP2, HERPUD1, CDKN1A, NDUFS5, ZDHHC3, RPS26, GRINA, RALGDS, DRAP1, TACSTD2, TMEM45A, CLU, AQP1, MRPL23, TNFAIP3, GATA3, GAPDH, FYN, CENPP, FOSL1, TXNIP, CEBPB, PABPC1, GSTP1, PTGES, CACYBP, MVP, BMP4, APOD, ANK2, BAIAP2, ADM, RPS12, RPL12, EMP2, UQCRC2, NECTIN1, RAB25, LSAMP, RBM8A, RPL28, CXXC5, OLFM2, DPYSL3, RPL18, PSAT1, HEXB, PPA2, PTPRF, CANX, VKORC1, PRXL2A, ELN, CD9, INSIG1, NDRG1, TNFAIP6, RPS28, ADAMTS4, AMOTL2, LTB4R, MARVELD1, CLSTN1, MPP7, CXCL14, CALM3, PDIA4, MT1X, TPM1, CKB, TNFAIP2, LTBP1, CD81, DPT, RPS15A, COXFA4, SRSF3, HMGA1, MT-ND4L, LMNA, TAGLN2, ANKRD22, SULT2B1, CTSZ, CRISPLD2, SDF4, RPL37, F10, BACE2, FGF7, PPIF, PGRMC1, TFAP2C, EEF1G, ENHO, GNG12, TMEM35B, SELENOM, STMN2, CILP, OSBPL8, RTN3, SON, RPS4X, FSTL1, HRAS, CTSH, TMEM176A, RRAS, SPPL2A, EIF1B, PSME1, PREX2, LEPR, NDUFB11, SYTL1, MMP19, RPS27, TRMT10C, COL5A2, STX11, COX7B, RPL31, CYBRD1, PFN1, TWSG1, CRYBG1, PTMA, PTN, RPL11, SRSF9, AKAP12, ANXA5, SERBP1, COL5A1, COL3A1, SSNA1, SYNE2, TMEM205, CAPNS1, COL6A3, EPHX1, TPD52, HLA-A, RPL4, SAV1, HEXIM1, HBEGF, RPL13A, EHF, HTRA3, VCAM1, LMO4, ID2, RPL5, NMU, BAG1, PYCARD, PRELID1, ATP5MC3, PHLDA1, NUCB1, C12orf75, TMSB4X, GLI3, HCAR2, LUM, MOXD1, PSMB9, IL6, RPS9, EBPL, SCARA3, GJB5, LGALS3, MT-ATP6, COL14A1, NDUFA10, EIF4A1, RPL36, RPS3A, BIRC3, CSF1, H2AZ1, SPTBN1, ALDH3B2, BHLHE40, COX6A1, PMAIP1, FLNA, EFNA3, ANKRD37, COL4A2, P4HB, TGFBI, ECM1, ATP5PB, S100A16, OSMR, POLR2L, GRN, PKP3, SEC61A1, CKS2, NDUFA7, MASP1, MRPS6, HOPX, CXADR, PRDX4, APOL6, ASIP, RPS10, EXOSC7, JUND, CRELD2, NME1, CD302, TMEM54, FGFBP1, PID1, STMN1, SFN, PGAM1, FILIP1L, RPL27, SH3D19, RPL8, FOS, MAFB, TAF7, COX6C, PRELP, RCN1, TENT5A, TMEM50A, BTG1, SERPINB4, ITM2C, KRT15, MXRA8, MFAP4, AURKAIP1, GFRA1, STEAP1, SH3YL1, BAD, EFEMP1, DUSP23, TMEM230, CNTFR, RALBP1, RAPGEFL1, C11orf96, GLDN, CD82, CCDC85B, TINCR, RPL38, RAB11A, COL6A2, CTNND1, ATP5F1C, SSC5D, RPL36A, PPP2CA, PLXDC2, CCBE1, PPP1R14B, THBD, GREM1, MYDGF, RPL23A, RPS7, FXYD5, BTG2, KCTD12, SCPEP1, EDNRA, A4GALT, SERPINB5, MT-CO3, ANXA2, EIF3J, TMEM40, MT2A, COX7A1, ESYT2, NSG1, RGS3, TCP1, ARRDC3, HSPE1, LRRC17, CXCL1, PMP22, TRIB1, TAP1, MFGE8, DIO2, SPRR1B, YAP1, EHD2, SLIT2, NR4A2, VPS4B, SH3BGRL, KRT1, ANO1, JUP, ABCA8, TUBA1C, PDIA3, RPL30, SSR4, BASP1, VASN, PDLIM1, RAB10, MAPK6, RDH12, RPL35, CP, MEIS2, EPHB6, AKR1A1, DAPL1, POMP, UQCR10, RPL3, C1orf198, LIMA1, ENPP2, MT1G, STEAP2, TMEM134, AQP3, EIF4G1, CHMP1B, RPS17, S100A4, PTK7, ADRB2, GPNMB, CMTM3, KLF6, TYMP, CSNK1A1, PRR13, MPST, VCAN, RPS11, NT5E, ARF5, LAMP1, CD151, PIM3, TIMP1, PPIB, PLEKHA1, IRX3, EIF3E, CREB3L2, ATF3, TNFRSF6B, APOC1, GNAS, KLC3, HSPA1A, FAM180B, PARK7, IL1RN, SNED1, CALM1, ZFP36L2, COX7A2L, TWIST2, COL4A1, RPS19, ACADVL, SLFN5, ZNF521, CERCAM, SLC39A7, RAMP3, ECM2, HLA-DRA, MAP1A, TRAPPC6A, ZNF704, SLIT3, VDAC2, EIF3H, DBI, ANXA11, TMEM123, SNAI1, CTSC, TECR, FAM162A, GPX3, APP, RTCB, GEM, RBP5, FN1, RPS16, MFSD2A, IRS2, HES1, SMOC2, HLA-DPB1, AHNAK, RPL35A, LOX, NME2, RPS24, STC2, GYPC, TIMP3, RPLP2, EMC6, CHI3L2, GSN, ATP5PD, DCXR, F2RL1, AOPEP, LBH, CCN1, SPRR2E, STARD10, DPEP1, BTG3, SLC2A3, DAAM1, AGTRAP, TMED9, TNIP1, IL6ST, LY6E, TSPO, MAN1A1, GOLM1, GFUS, IFFO2, HMGB1, CAMLG, ATP5F1E, FMOD, SVIL, SLC39A8, AVPI1, SEMA3D, OSR2, LGALS1, CLK1, EFEMP2, ITIH5, ATOX1, HLA-E, MT-ND2, LY6D, DKK3, RPL19, PPP1R10, GAS1, DHCR24, ACTN4, RPL32, COL6A5, SAP18, ACKR4, KRTDAP, PSMA4, SDC1, RUNX1T1, TRAM1, HINT1, PNRC1, HSP90AB1, FKBP10, DSG3, NKD2, ST6GALNAC6, CLDN1, TRIR, DNAJB1, BEX3, RPS13, CLMP, SOX15, BRI3, RPSA, RASD1, ARL2, PIGT, RAMP2, SOD3, HMGN1, MGLL, NFKBIZ, XG, DUSP1, HSPD1, ZNF385A, SPINT1, RPS6KB2, ATP6V1F, TACC1, DEGS1, CHN1, RPL15, BCL11B, TGFBR2, RCN3, CD99, CDH1, SBSN, SOWAHC, PTGFR, MGAT1, EEF1B2, CA12, ELOVL4, ESD, WNK1, CYC1, THBS2, MYC, MZT2A, SLC25A5, MXRA5, C6orf132, CXCL12, COL16A1, MGST1, MAP1B, SERINC1, UBC, PTGS2, AOX1, NDUFB9, PSMD8, CCDC71L, TLCD3A, TMT1A, MOCS2, LGALS3BP, POSTN, PTGIS, EPHX3, TGFBR3, LRP1, ROBO2, RPL27A, PALM2AKAP2, LRRFIP1, EIF6, ACTB, STAP2, ADH5, IGFBP3, ASPN, MT1E, BAZ1A, CLEC11A, CYB5R1, ZC3H12A, GJA1, CXCL3, ISG15, ATP5MJ, ZBTB20, HAPLN3, CAPZB, CTHRC1, COL23A1, TUBA4A, ADAM33, MRPL14, IDH2, RPLP0, GSTO1, UBAC1, EGR1, CIB1, PTS, TMEM147, FXYD3, NPM1, AREG, PFKFB3, KREMEN1, MPZL1, APOE, MKNK2, NOP10, JAM2, TSC22D3, SDCBP2, PLBD2, EID1, ARL6IP5, ANPEP, S100A11, PPP1R13L, GATM, HMGCS1, CD47, LAMA2, EMP3, CALU, ATP5MK, C3, PDCD4, AXL, CKMT1B, TMX4, BBLN, A1BG, RPLP1, CCL27, TAGLN, OSTF1, SQSTM1, MFAP5, PLTP, CEBPD, ATP5ME, SPINT2, BTF3, DPP4, IL34, CCL2, RPL9, PERP, TOLLIP, RAB18, GAS6, HTRA1, MT-ND1, RIOK3, SFRP2, PHLDA2, NEGR1, GLRX3, DPP7, PKM, RPS23, CNTN1, ADAMTS5, RND3, FBLN5, GADD45A, ATF4, HSPA2, JPT1, ARL4D, CTTN, PAPPA, HNMT, COLEC12, NFKB1, PGM2L1, IRF1, HDLBP, YWHAZ, PALLD, IFI27L2, RPS6, DAB2, GUK1, TRIM29, TMEM79, ATP5F1B, SASH1, DDX5, SPTSSA, H2AX, VAMP5, SERPINB2, IRF8, NFIX, ATP6V0E1, NCKAP5, RSL1D1, NPC2, ATP5IF1, CTSS, LRRC15, THSD4, RAB13, BCL10, S100A7, LTBP4, CTSO, IGF1, PPA1, SURF4, LGALS7B, UQCRQ, PTEN, EZR, KLF2, F2R, CPQ, NDUFA3, CASP14, ANGPTL1, ARPC5L, RGS16, PPIA, AXIN2, CCDC50, MRPS12, HSP90B1, DCN, FBLN2, BLOC1S2, MRPL12, CD44, RAP2B, SRSF7, CPXM1, RPL6, IL18, KRT10, ABHD5, EMX2, WEE1, VAMP8, PRSS3, SELENOP, MT-CO1, RBP1, SPON2, IGFBP2, COMP, TFAP2A, LEPROT, RAB38, MT1F, RHOB, SOD2, APOL3, MAPK13, EEF1D, TIMP2, CFH, HCFC1R1, TSPAN4, QPCT, MXRA7, SPARCL1, CEBPG, RPL7, MICOS10, TXNDC17, SYNE1, EPPK1, DYNLL1, KRTCAP2, PI16, TRIM22, ID1, LPAR1, DCLK1, MEF2A, ENSA, EPAS1, AP2S1, HCAR3, RPL24, IGFBP4, TSTD1, PFDN5, BMERB1, NR4A1, SERPINH1, TMEM176B, PSMB10, TENT5B, CLSTN3, RUNX1, RSRP1, TMEM141, PSMB1, COMT, SUGCT, COL6A6, LAD1, NRARP, CAVIN1, GGH, EIF4A2, SPRY1, ANGPTL2, SOX4, UBB, SLC43A3, MEF2C, SQOR, IRF6, CD74, PPP4C, DMKN, RPL13, LAMA4, MT-CYB, RHOV, PLAC9, GGCT, TIMM13, REV3L, CCPG1, ARID5B, IFI35, CLIP1, TMEM119, KLF13, IL1R1, PLXDC1, B2M, DEFB1, COXFA4L2, SQLE, TMEM154, PSME2, RPN2, PODN, NOP16, SS18L2, COX4I1, CTSK, RPS18, BIN1, TXN, S100A13, RRAD, DEDD2, COL12A1, CSTA, NICOL1, IL32, THOC7, CA2, RGCC, KRT16, RPS14, COPZ2, PLEC, CSTB, PLIN3, SELENOW, F11R, CLEC2B, GLTP, RACK1, TXNDC5, SERTAD1, CNN3, FIBIN, MT1M, FST, ALDH3A1, ADIRF, FDFT1, H6PD, CIMAP1B, COL6A1, RGS2, KRT14, EBP, IL20RB, MRPS34, FAP, LAMTOR4, HSBP1, PDZK1IP1, S100A10, GSTK1, SDC4, CCN5, LGALSL, ZFP36, ITGB5, NINJ1, MT-CO2, RAB5IF, TPT1, ARL5A, CENPW, ANXA1, COMTD1, RPL21, RTL8C, PLPP3, GPC3, HSPA8, SOCS3, MT-ND4, RPL26, EIF3K, TUBA1B, CYB5A, SKI, EMP1, SEMA5A, TMEM98, RPL18A, CYB5R3, FAU, PBX1, C1R, TAPBP, LDLR, PHGDH, CTSB, ATP5MC1, CH25H, RPS8, KRT2, SMDT1, HNRNPDL, H3-3A, PTGS1, IFI16, MPHOSPH6, HNRNPAB, EGLN3, TUBA1A, LSM5, MAMDC2, TNFRSF12A, C19orf33, MAP1LC3B, RNF144B, ARPC2, FABP5, PLK2, ZEB1, FGL2, SPPL3, IRF2BP2, H3-3B, PDGFRL, RRBP1, THY1, TNFRSF19, CDON, SH3KBP1, FHL1, TP63, CEBPA, HNRNPH3, SLC39A14, OVOL1, CCND1, CASP4, PDPN, ABLIM1, SAT1, IMPA2, H2AJ, RSPO1, POLR1D, B4GALT1, RPS3, HMCN1, TNFRSF18, RPL37A, MBNL1, THEM5, RPL23, CD55, PNP, MGP, NNMT, LDHA, CKAP4, MGST2, TSHZ2, C1S, PTGDS, LHFPL6, ATP6V1D, UQCR11, DUSP7, MYL9, CDK2AP1, SPARC, COPS9, NCOA7, MRC2, TCF4, CALML5, PLAAT4, UBL3, DNAJA1, LY6G6C, KIAA0930, IGFBP7, NACA, CISD1, IER3, UGCG, HEXA, GBP1, CALML3, RPS25, SPATS2L, FAM20C, VIM, ADRA2A, MT-ND3, RPL22, CRB3, TPPP3, RPL14, THBS1, CD40, OSTC, ESRP1, APOL1, PSMB6, PROS1, DSC1, RPS15, RPS2, NDFIP2, FAM107B, CTSL, WTAP, HSP90AA1, C2, NREP, RPS5, PTCH1, ZBTB7B, UBE2L6, FBLN1, NDUFS8, CITED2, RPS27A, FGFR3, SACK1B, RORA, TNC, COL1A1, RCAN2, TUBB3, SEPTIN11, MYADM, TUBB, C1orf122, CD109, PSMB8, DPYSL2, IL15RA, ACKR3, ITPRID2, SERF2, OCIAD2, IFITM2, HAS2, MRPL52, HNRNPH1, SLC25A6, AKR1C3, ANKH, NPTX2, FTH1, TRA2B, RARRES2, SMIM3, PPP1R14C, BICC1, FAM114A1, OS9, LAP3, KLF9, ENG, CBR1, CRYAB, FTL, HLA-F, SGCA, FRMD6, PSMB5, KCTD1, MSC, RBM39, ID3, MDH2, SLC5A3, KTN1, PSMB7, GGT5, PXMP2, KRT80, COX5B, DNAJB6, S100A6, UCHL3, MMP2, ADGRA2, NFIA, ATP5F1D, PXDC1, ANTXR1, PDLIM2, GIPC1, EPHA2, HLA-C, RABAC1, SLC3A2, NAP1L1, CYP7B1, SLC44A1, TWIST1, HSPB1, EPN2, UQCRFS1, WWTR1, RPL17, ADAM15, HLA-DPA1, CALR, SCEL, FBN1, IGFBP6, COL11A1, HLA-B, WIF1, ATP6V1G1, SDCBP, DSTN, APCDD1, TCF7L2, HSPA1B, COL18A1, KCNK6, ZFP36L1, STING1, CTNNBIP1, EFNA1, LRRN4CL, WNT11, EGR3, ACTG1, UBXN1, KLK8, GBP2, CCL19, ATP5F1A, PAWR, CYBA, TUBB2A, GALNT1, KCNK7, HIF1A, ELOVL1, ETS2, SPINK5, SLC38A2, ANP32B, PLPP2, CD68, HNRNPA1, RECK, IFI6, CPE, PPP1CA, DAP, TNXB, EMILIN1, FXYD1, CHP2, IFI27, EIF4A3, IER2, JUNB, CAPG, PDGFRA, MAN2B1, FLT3LG, PDGFRB, STC1, EIF5, SHC1, APRT, FKBP9, TFPI, CTSD, TNFSF13B, ITGBL1, SLC2A1, AHNAK2, FKBP1A, ADAMTS1, EIF5A, TPM4, PLSCR4, AMD1, NDUFC1, DST, IRX2, GNG11, LUC7L3, MACROH2A1, PPDPF, LAMB2, NTM, ARPC1B, ALDH3A2, MAL2, GLUL, DDT, IFI30, MYO1D, OGN, PCOLCE, MZT2B, FAM20A, WARS1, COX6B1, JUN, C1orf21, IL11RA, PLA2G2A, PPP1R16A, CCNI, CST3, C12orf57, ZNF750, EIF3L, COX7C, C1QBP, COL15A1, CYCS, MT1A, ATP5MF, NFIC, LAMC1, SGK1, CCNL1, PPIC, NAGK, ISM1, ZCCHC24, PKIG, ETF1, MPZL2, DIO3, CYTH3, RPL36AL, NDUFA13, HEBP2, PRSS23, COX8A, TMED10, COCH, PRRG4, SLPI, NUDT8, NFKBIA, PARP14, MRGPRF, CALD1, OLFML3, GADD45B, NFE2L2, EIF4B, ENO1, ALDH2, RSL24D1, PCSK1N, PAM, ROMO1, S100A8, KDM6B, CAPN2, SDR16C5, IFITM1, BMP1, TIMM8B, AKR1C1, RNF213, AKR7A2, NKD1, RPL41, AHR, HSPA5, SERPINF1, SRM, UBD, RNF19A, SDK1, LAPTM4A, CFB, MFAP2, NFIB, STMP1, NAPRT, CTSA, CD59, VGLL3, KLK1, NECTIN4, CAV1, HNRNPA2B1, ARL6IP1, PSAP, F13A1, FOSL2, TOMM20, BST2, RPL34, KRT5, TSC22D1, MCL1, STAT1, CLDN4, RPS21, AEBP1, NAMPT, TMSB10, H4C3, ODC1, DKK2, TNFSF10, WNT5A, POU3F1, PLD3, S100A14, S100A2
Column: 41467_2024_52946_MOESM9_ESM.xlsx-FB_markers_named-Unnamed_7

Paper: PMC11464544 (part 1 of 2)
